Paper: PMC10049134
Source: Rummagene, which extracts columns of genes from supplementary tables. Genes are given as human symbols even where the study used another organism, and not in the table's order.

Column: ijerph-20-04765.nxml--ID_of_the_Specification
Caption: risks that may occur for the design under the limiting conditions, as shown in **Table 4**  The metro station’s safety risk tableC1C2C3C4C5C6C7C8C9C10C11C12C13C14C15C16C17C18C19C20C21C22C23C24C25C26C27
Genes (14): BBS9, C12orf57, C2, C3, C4A, C5, C6, C7, C9, NUCLEOLIN, PLAC8, POLR3H, SUPT20H, TBL1XR1
